Source: Rummagene, which extracts columns of genes from supplementary tables. Genes are given as human symbols even where the study used another organism, and not in the table's order.

Genes (11): C2 C3 C7 C9 F11 F12 F2 F5 F9 USE1 WHR1
Column: 13568_2017_Article_437.nxml--Plate_position
Caption: Among the **1**  Utilization of grapevine and root exudates related compounds as sole carbon source by P. mendocina strain S5.2A5B9C3C7C9D11E2F2F5G11G12C2D12F4F9F11F12

Paper: PMC5484659
